Paper: PMC9686348
Gene lists read by software from the paper's tables and supplementary files (Rummagene). Names were converted to human gene symbols, whatever the organism studied; row order is not kept.

Column: fnut-09-1010918.nxml--Term
Caption: STAT6, IRF8, and HMGA1 were the main transcription factors retrieved from the TRRUST database (**Table 1**)  Transcriptional factor targets of 21 ferroptosis-related genes in ISIRF8HMGA1STAT6CREMPGRATF2USF2CEBPBSPI1EGR1
Genes (10): USF2 CREM EGR1 PGR STAT6 SPI1 HMGA1 CEBPB ATF2 IRF8

Column: Table_1.XLSX-Sheet1-Unnamed_1
Caption: A total of 388 ferroptosis-related genes were found in the FerrDb database2 (17; **Supplementary Table 1**)  Click here for additional data file
Genes (353): SLC2A12 NOS2 MMD ABHD12 POR SLC2A8 AKR1C1 BNIP3 STAT3 KDM3B SIRT3 LIG3 DRD4 SMAD7 NOX4 PLA2G6 AGPAT3 CDO1 HSF1 HILPDA ULK1 HDDC3 INTS2 BID NGB ARRDC3 ACSF2 TFR2 HMGB1 RB1 SLC1A4 DUSP1 DPP4 PANX1 IREB2 ACSL3 ACSL4 GLRX5 BECN1 SLC38A1 DNAJB6 ALOX5 ACADSB GABPB1 LRRFIP1 PGD VLDLR PRDX6 HMOX1 ATG3 SUV39H1 NCOA3 PIR GDF15 CS ENPP2 PEX2 PLIN4 PPARA BRD3 FBXW7 CISD2 NR4A1 MDM2 MLLT1 SAT1 CGAS ACOT1 HAVCR1 SLC25A28 DCAF7 STK11 FADS1 PSAT1 FADS2 WIPI1 BCAT2 SETD1B SELENOI TRIB3 P4HB CHMP6 ZNF419 PROM2 ALOX15B EMC2 CAPG PTGS2 MIOX FNDC5 PRKAA2 MAPK9 HELLS IL1B LCE2C CA9 FAR1 AGPS PCK2 NRAS DRD5 MT1G NFS1 EPAS1 MUC1 MTDH CD82 ATP6V1G2 DLD HCAR1 CP TBK1 EIF2AK4 TFAP2C SCD FH GCH1 HIF1A LONP1 STEAP3 IL33 CYB5R1 VDAC2 GPX2 IFNG LAMP2 CXCL2 ATG16L1 TGFB1 MFN2 BRD2 ASNS TF GABARAPL2 HNF4A MTF1 PEX10 CDKN2A MAPK3 GRIA3 SESN2 NF2 TTPA RPL8 SLC16A1 PPP1R13L ALDH3A2 GLS2 TIMM9 TUBE1 HSPB1 HRAS CYBB AQP3 ALOXE3 SLC11A2 SLC39A14 SRXN1 SNCA DDIT3 PEX3 G6PD LURAP1L RPTOR MYB PANX2 SLC2A3 DUOX2 PEBP1 YY1AP1 NEDD4 AKR1C2 SIRT1 VDR SIAH2 FTH1 NOX3 DAZAP1 CYP4F8 MAP3K11 SLC2A14 TFRC SLC7A11 ALB GPT2 GSK3B ACVR1B AQP5 NQO1 GABARAPL1 CEBPG ALOX12B FLT3 SRC UBC NT5DC2 CBS HSPA5 YWHAE TP63 JDP2 SOCS1 HERPUD1 ATP5MC3 MT3 NCOA4 NFE2L2 FXN TLR4 ISCU NR1D2 TSC1 ANO6 SNX4 MAFG TSC22D3 FANCD2 MAP1LC3A TNFAIP3 ZFP69B STING1 KRAS SQSTM1 PHKG2 DECR1 ELOVL5 BRPF1 NR1D1 BACH1 LPIN1 KEAP1 PRKAA1 CDH1 RGS4 ATG7 NR5A2 RELA MAPK1 GCLC ATM CD44 BMAL1 IL6 ALOX15 BRD7 WWTR1 PTEN PEX12 FTMT CDCA3 SLC1A5 SCP2 GOT1 ALOX12 EGLN2 ELAVL1 AIFM2 MMP13 WIPI2 CHAC1 NOX5 TFAP2A TFAM CHP1 PRKCA ZFP36 TP53 TGFBR1 TXNIP HBA1 AQP8 DDIT4 SREBF2 TXNRD1 ATG5 DUOX1 EIF2S1 OTUB1 NCF2 RRM2 GPX4 MAP3K5 IDH1 PLIN2 ZEB1 VEGFA BAP1 USP7 FTL ARF6 SREBF1 HAMP SLC3A2 ATF2 SLC2A6 CISD1 BRDT LPCAT3 CAV1 SLC40A1 CARS1 ULK2 BRD4 GPAT4 POM121L12 PEX6 FZD7 MDM4 AHCY CHMP5 SLC2A1 SP1 MAPK14 SELENOS TMBIM4 IDH2 CDKN1A MTOR AEBP2 AKR1C3 AURKA LYRM1 ATG13 MAPK8 ATF3 HSD17B11 XBP1 AMN AR PIK3CA PARK7 CTSB NOX1 NNMT ABCC1 EGFR SLC7A5 HIC1 OSBPL9 PML PRDX1 ANGPTL7 ATG4D JUN ACO1 RIPK1 STMN1 PHF21A KLHL24 ATF4 OXSR1 NEDD4L MTCH1
